Paper: PMC9916187
Source: Rummagene, which extracts columns of genes from supplementary tables. Genes are given as human symbols even where the study used another organism, and not in the table's order.

Column: mmc2.xlsx-Sheet1-Table_S1_356_RBP_genes_from_one_previous_study
Caption: Multimedia component 2
Genes (356): CNOT7 POLR2G HNRNPA0 EIF3G FUBP3 TAF15 SUCLG1 RBM15 FXR2 HNRNPK SF3A3 ASCC1 SUPV3L1 PCBP3 ETF1 MSI1 FASTKD4 RBM34 SUGP2 LARP7 CIRBP ZCRB1 AGO2 KIF1C AKAP8 RPS24 CCAR1 HNRNPD RECQL5 MAK16 PPIL4 SLTM YTHDC2 RPS5 NIP7 NFX1 CDC40 YBX3 DDX3X CELF1 HNRNPL RBFOX2 PA2G4 DDX3Y EXOSC9 LSM11 POLK KHDRBS1 MBNL1 PSPC1 SRSF9 ZFC3H1 NKRF BCCIP RPS11 DDX24 CSTF2 DDX55 DDX42 RBM47 ZNF326 SNRPA CMTR1 EFTUD2 AKAP1 MTPAP PABPN1 CCAR2 HLTF AUH ELAVL4 CSTF2T RALY WDR3 ABCF1 TFIP11 NXF1 ADD1 SBDS TIA1 CEBPZ KHDRBS3 LARP4 LSM4 IGF2BP1 XRN1 ZNF622 NAA15 METAP2 NUP35 DEAF1 RTF1 ZC3H8 PKM SFPQ PABPC1 DDX1 CPEB4 HNRNPDL HNRNPF CNOT4 GRSF1 RBM22 NUP42 DNAJC2 RBM15B RBMX2 SART3 RBM24 DNAJC21 SSRP1 AIMP1 TRA2A TARDBP RBM25 DDX5 TNRC6A GPKOW HNRNPH1 UPF1 SRSF4 CCDC124 UBAP2L EIF3D G3BP1 EIF4A2 CSTF1 HNRNPM ESF1 EIF2S2 TIAL1 RBM23 SF3B4 KHDRBS2 DDX19B EIF3H RBFOX3 RBM27 SMN1 DDX27 RBM41 RBM14 LIN28B XRN2 UNK RPS10 CORO1A MATR3 ACO1 DNAJC17 EIF4A3 TRIM56 SRFBP1 PTBP3 RBM5 CPSF6 PES1 SRPK2 DROSHA PCBP2 EIF4H SF1 EIF4G2 SAFB ABT1 TUFM SRSF2 RBM6 PUM1 AQR UPF2 IGF2BP3 ATXN2 NIPBL QKI HNRNPC EIF4G1 PRPF4 GTF2F1 NUSAP1 DGCR8 SNRNP70 UBE2L3 PNPT1 CCDC86 UTP18 UTP3 EWSR1 RAVER1 RRP9 RBM17 WRN CCNL1 U2AF1 RBM4B RACK1 EIF2S1 EXOSC5 FASTKD1 SF3B1 SAFB2 RCC2 WDR43 HNRNPA2B1 RBMS2 NOVA1 PRR3 EIF4B GOLGB1 STAU1 RECQL MAGOH MSI2 DDX21 BOP1 PTBP1 PRPF6 GEMIN5 NELFE APOBEC3C MARK2 PNN YWHAG SSB AKAP8L RBM39 ADAR NPM1 PUS1 DKC1 SMNDC1 ALYREF PPP1R8 PABPC3 EEF2 G3BP2 HNRNPU DAZ3 HNRNPUL1 ZFP36 ZNF106 FTO CASC3 SND1 PHF6 LARP1 STIP1 KHSRP BUD13 U2AF2 DDX6 NOL12 FKBP4 RC3H1 RO60 HNRNPA1 NCBP2 SRSF8 SRSF3 DHX33 ESRP1 NSUN2 SCAF4 CPEB1 FIP1L1 RBM45 ATXN1 HMGB1 NOLC1 DHX30 RPS19 FUBP1 ILF2 GLRX3 CKAP4 RPL23A AATF PUM2 A1CF KRR1 RBMS3 PARN DAZAP1 PABPN1L DDX47 PPIG SRSF7 UCHL5 ILF3 PRRC2C PCBP1 HNRNPH2 XRCC5 SUPT6H HSPD1 RPS3 SYNCRIP GNL3 NONO FUS RBM4 DDX52 RPS2 TRIP6 DDX20 FASTKD2 AGGF1 ZC3H11A FXR1 HNRNPAB ZRANB2 BOLL TOE1 FMR1 RPLP0 AARS1 PRPF8 EIF3A SRP68 HNRNPCL1 BCLAF1 PUF60 SUB1 DDX51 SDAD1 XPO1 PCBP4 XPO5 STAU2 SRSF11 CALR SNRNP200 AGO1 ZNF800 TRNAU1AP DHX29 PSIP1 DDX59 CPSF7 FAM120A NUFIP2 RPS3A DDX28 ATP5F1C SRSF10 XRCC6 SRSF5 HNRNPLL HDGF IGF2BP2 GRWD1 SERBP1 PABPC4 SLBP SRSF1 SLC4A1AP

Column: mmc2.xlsx-Sheet1-Unnamed_1
Caption: Multimedia component 2
Genes (352): LSM4 DDX24 AKAP1 RBM5 DEAF1 CEBPZ UTP3 UTP18 APOBEC3C XRCC6 LSM11 UNK SF3B4 RBM6 SART3 EIF3D DAZAP1 LARP7 SYNCRIP ZNF622 RPS10 SUB1 MBNL1 CORO1A DDX3X PUS1 DDX42 PABPN1L RBM34 DDX59 HNRNPF KHDRBS3 NOLC1 ILF2 PNN CCDC86 NPM1 CSTF2 DAZ3 XPO1 SUGP2 AIMP1 HNRNPLL SRP68 CCDC124 PRRC2C SDAD1 G3BP1 NXF1 GRWD1 SLTM SNRNP70 EIF3G TRNAU1AP BUD13 HMGB1 DDX20 MAK16 PUF60 NUP35 RBMS2 HDGF DDX47 DROSHA RECQL CPEB4 EIF4A3 SRSF11 GTF2F1 STAU2 GNL3 DNAJC2 RBFOX3 SNRNP200 MSI2 XRCC5 RRP9 BOP1 DGCR8 NSUN2 IGF2BP1 YWHAG SSB SFPQ HNRNPDL WDR3 NONO DDX27 DNAJC21 FASTKD4 G3BP2 TARDBP NFX1 RBMX2 RPLP0 FUBP1 CCAR2 SF3B1 ZFC3H1 AGGF1 POLR2G TOE1 PRR3 CSTF1 RBM22 PTBP3 NUSAP1 RBM47 YTHDC2 EWSR1 DDX55 ADD1 SRPK2 RBM17 STAU1 DNAJC17 ETF1 PNPT1 PABPC1 BOLL ATXN1 PRPF8 EIF4A2 EXOSC9 SUPT6H FASTKD2 GRSF1 PCBP4 RALY PES1 XRN1 BCCIP PCBP3 RC3H1 RAVER1 CALR ZFP36 TNRC6A UPF1 EIF2S2 EIF3H FAM120A RBMS3 RBM23 ESF1 CDC40 SND1 ABCF1 ALYREF LARP1 PABPC4 PPP1R8 ATXN2 DKC1 PRPF4 SRSF7 RO60 KIF1C RPS24 AGO2 EIF4G2 AGO1 EIF4B SRSF9 TRIP6 UBAP2L AKAP8L DHX29 MTPAP RBM14 STIP1 CCAR1 HNRNPH2 EFTUD2 KHDRBS1 RPS5 PPIG RPL23A AARS1 MARK2 FUS DDX28 NCBP2 SLC4A1AP ADAR NOVA1 AQR ELAVL4 RBM15 FUBP3 TFIP11 RPS3A SRSF1 SMN1 UBE2L3 RPS19 HNRNPU ASCC1 HNRNPAB PABPN1 EIF4H YBX3 SF1 RBM24 A1CF KHDRBS2 SERBP1 RTF1 CPEB1 MSI1 SRSF10 BCLAF1 ZRANB2 SRSF3 HNRNPM ATP5F1C METAP2 DDX6 GOLGB1 TIA1 SUCLG1 QKI LARP4 PUM1 WRN HSPD1 KRR1 SUPV3L1 DDX21 EIF2S1 RCC2 SRSF5 PSPC1 POLK SF3A3 RPS2 CMTR1 RBM25 NUP42 DHX30 RBM4B SAFB2 RBM41 DHX33 EEF2 TIAL1 SSRP1 HNRNPA2B1 PABPC3 CCNL1 ABT1 U2AF2 CNOT7 PTBP1 NAA15 RBM45 RBM39 HNRNPK CNOT4 CPSF6 EIF4G1 FASTKD1 PUM2 FTO PKM ZC3H11A FKBP4 NKRF XRN2 HNRNPL TRIM56 DDX3Y EXOSC5 AUH CASC3 DDX19B TAF15 KHSRP AKAP8 SLBP CIRBP SBDS UCHL5 ESRP1 U2AF1 ACO1 PPIL4 CELF1 HLTF HNRNPH1 RACK1 RPS11 FMR1 EIF3A FXR1 RBM4 CKAP4 ZC3H8 DDX51 NUFIP2 GEMIN5 PCBP1 PHF6 FIP1L1 HNRNPUL1 ZCRB1 FXR2 PA2G4 ILF3 PCBP2 NIP7 PSIP1 HNRNPD GPKOW ZNF800 TRA2A SRFBP1 IGF2BP3 LIN28B RPS3 HNRNPA0 IGF2BP2 DDX5 NIPBL SRSF2 CPSF7 MAGOH SRSF4 SAFB XPO5 PRPF6 HNRNPA1 RBM15B CSTF2T SNRPA SCAF4 UPF2 SMNDC1 WDR43 ZNF326 HNRNPCL1 NELFE GLRX3 MATR3 ZNF106 RBM27 TUFM RBFOX2 HNRNPC PARN RECQL5 DDX1

Column: mmc4.xlsx-3-1-Table_S3-1_SARS-COV-2-related_RBPs; mmc4.xlsx-3-2-Table_S3-2_interactions_between_SARS-COV-2-related_RBPs_and_human_proteins; mmc4.xlsx-3-3-Table_S3-3_literature_mining_of_SARS-COV-2-related_RBPs
Caption: Multimedia component 4
Genes (51): EIF4A3 SRSF3 HNRNPL DDX5 SYNCRIP RALY UBAP2L AKAP8L TUFM DDX21 GOLGB1 HNRNPU PABPC1 RACK1 CCDC86 LARP7 NONO G3BP1 HNRNPH1 KHSRP SRSF9 ALYREF PTBP1 PSPC1 AATF EXOSC5 HNRNPD MATR3 PABPC4 UPF1 EIF4H SRSF2 HSPD1 MARK2 HNRNPA2B1 AKAP8 HNRNPM TRA2A HNRNPAB RRP9 G3BP2 HNRNPK SFPQ HNRNPC HNRNPDL PKM HNRNPA1 RBM41 IGF2BP3 RPS3 LARP1

Column: mmc3.xlsx-2-2-Unnamed_1
Caption: Multimedia component 3
Genes (140): POLDIP2 ETFB CTSD KHSRP ALDH2 SFPQ NUCLEOLIN ACAA2 HNRNPM HNRNPU DHCR24 TRA2A PRDX1 HNRNPK RBMX PC HNRNPL RPL22 CS MDH2 H3-7 TGM1 S100A9 GGCT PRSS1 NPC1 PMPCB EIF4A1 PYCR1 LAP3 PABPC1 RPL14 SERPINB4 PCK2 SERPINB12 PIP HNRNPA2B1 HNRNPR LYZ RPSA PLGRKT IGF2BP1 SURF4 DSC1 NIPSNAP1 DHX9 SHMT2 DCD HNRNPC LMNA EIF4A3 HNRNPH3 DSG1 DDX39B SERPINA12 HSPA8 JUP ARF5 RPS16 TUBA1C TUFM PRSS3 SYNCRIP HSP90AB1 ATP5F1B SRSF3 LRRC15 TUBB6 DDX5 MATR3 SRSF1 HNRNPDL ETFA DSG4 YBX1 DDX17 RAB6B RALY RACK1 EEF1A1 TUBB2A UBC CSTA SARDH NONO PKM TM9SF2 COL1A1 PRDX3 HSPE1 HNRNPAB HSPD1 IDH2 RNH1 ACO2 NCCRP1 RPS3 ANXA2 HNRNPH1 TMEM33 PEBP1 SRSF2 RPLP2 ALDH18A1 PTBP1 HNRNPA3 LSG1 DDX39A RPL30 RPL27 ACOT1 ALYREF GSTP1 SSBP1 ACOT2 TUBA1B RPL18A HSPA9 HNRNPA1 AK3 FADS2 IGF2BP3 EBP SELENBP1 H4C1 RPS6 PFN1 ELAVL1 HINT2 COL3A1 ITGB7 HNRNPD SRSF9 TADA2B TUBB ACTB PSPC1 DHCR7 PPIA RPS14
